Source: Rummagene, which extracts columns of genes from supplementary tables. Genes are given as human symbols even where the study used another organism, and not in the table's order.

Genes (9): APC BIN1 BMP6 BRCA1 CDKN2A CST6 GSTP1 PTEN TIMP3
Column: 1471-2407-12-244-S1.doc-0-Gene
Caption: the same primer sequences which were tagged with T7-promoter for the reverse and a **1**  Additional file 1Supplementary Data 1. The sequence of PCR primers, PCR conditions and complete data for high-throughput methylation analysis of informative CpG sites in 12 breast cancer-related genes, including: gene location, amplicon size and two-way hierarchical cluster analysis are illustrated in dataset  Click here for file

Genes (7): APC BIN1 BMP6 BRCA1 CST6 GSTP1 PTEN
Column: 1471-2407-12-244.nxml--Genes
Caption: The methylation profiles of 1**2**  High-throughput methylation analysis of CpG sites per amplicon for the 12 candidate genesSingle sitesAPCBIN1BMP6BRCA1CST6ESR-b (ER beta)GSTP1P14P16 (CDKN2A)P21 (CDKN1A)PTENTIMP3v

Paper: PMC3437205
